Paper: PMC6134931
Gene lists read by software from the paper's tables and supplementary files (Rummagene). Names were converted to human gene symbols, whatever the organism studied; row order is not kept.

Column: thnov08p4520s2.xlsx-Table_S1-GENESYMBOL
Caption: Supplementary table 1  Click here for additional data file
Genes (1270): AANAT, ABCA1, ABCB6, ABCD1, ABCG1, ABCG2, ABCG5, ABHD15, ABLIM2, ABTB3, ACADS, ACE, ACOT4, ACSM3, ACTR3C, ACVR1C, ADAM12, ADAM19, ADAMTS1, ADAMTS12, ADAMTS19, ADAP1, ADCY2, ADCY9, ADD3, ADGRA2, ADGRF4, ADGRL1, ADGRV1, ADHFE1, ADM5, ADORA2B, AFF2, AGBL4, AGMAT, AGMO, AHDC1, AHNAK2, AIRE, AKAP13, AKAP19, AKAP5, ALDH1L1, ALDH2, ALDH7A1, ALK, ALX4, AMN, AMPD3, ANGPTL4, ANGPTL5, ANK1, ANKAR, ANKDD1A, ANKRD10, ANKRD34A, ANKS1B, ANO3, ANO4, ANO7, ANXA13, ANXA8L1, AP1S3, AP3B1, AP3M2, APBB2, APC2, APOL1, ARAP1, ARHGAP24, ARHGAP25, ARHGAP26, ARHGAP27, ARHGAP45, ARHGEF1, ARHGEF16, ARHGEF28, ARHGEF6, ARMCX1, ARMH1, ARPC1B, ARRDC4, ARVCF, ASPNAT, ASS1, ATG16L2, ATOH8, ATP11A, ATP2B2, ATP2B4, ATP5PD, ATP6V0E2, ATP6V1C2, ATP7B, ATP8B2, ATXN1, AXIN2, B3GALNT1, B3GALT4, B3GNT9, B4GALNT1, B4GALNT4, BACH2, BAIAP2, BAIAP2L2, BATF2, BATF3, BAZ2B, BCAT2, BCL11B, BCL7A, BDH1, BEND6, BEST3, BFSP1, BIN1, BLVRA, BMAL1, BMP2, BMP8A, BMP8B, BTNL9, C10orf90, C11orf52, C12orf57, C12orf71, C1S, C1orf198, C1orf56, C2CD2, C2CD4A, C3orf70, C6orf118, C8orf48, CA12, CA2, CA5A, CABCOCO1, CABLES1, CABP1, CABYR, CACHD1, CACNA2D2, CACNA2D4, CACNB4, CACNG6, CADM1, CADM3, CADPS2, CALCR, CALHM2, CALHM5, CAMKK2, CAMLG, CAMTA1, CAPN10, CAPN6, CARMIL2, CARNS1, CASP10, CASZ1, CATIP, CATSPER4, CAVIN2, CBLB, CBLN2, CCDC102A, CCDC13, CCDC146, CCDC170, CCDC57, CCDC80, CCDC97, CCHCR1, CCL26, CCN4, CCNF, CCNJL, CCNO, CCSAP, CCSER1, CD101, CD247, CD38, CD58, CD74, CD83, CD96, CDC42BPG, CDC42EP3, CDH18, CDH3, CDK15, CDK18, CDK2AP1, CELF4, CEP112, CEP41, CERS6, CFAP52, CFAP70, CFAP73, CFAP90, CFAP91, CFAP92, CFB, CFDP1, CHCHD10, CHCT1, CHD7, CHGB, CHLSN, CHMP1B, CHRM1, CHRNB1, CHRNE, CHST11, CHST2, CHST6, CIMAP1C, CIMIP2C, CKAP4, CLDN3, CLHC1, CLIP4, CLMN, CLMP, CLSTN1, CLYBL, CMBL, CMIP, CMPK2, CMSS1, CMTM3, CNFN, CNIH3, CNNM3, CNPY1, COCH, COL11A1, COL14A1, COL25A1, COL4A1, COL4A2, COL4A3, COL8A1, COL9A2, COL9A3, COMMD4, COQ5, CORO2A, CORO2B, CORO6, COX6B2, COXFA4L2, CPAMD8, CPEB3, CPNE2, CPNE7, CPT1C, CPVL, CR1L, CRACR2B, CREB5, CRIP1, CRIP3, CROCC, CRYL1, CSGALNACT1, CSPG4, CSRNP3, CTF1, CTSH, CTSL, CUBN, CXADR, CXXC5, CYB5A, CYB5R2, CYP24A1, CYP27B1, CYP2F1, CYP39A1, CYP4V2, CYREN, CYTH4, DAAM2, DACH1, DACH2, DAW1, DBX1, DCC, DCTD, DDC, DDIT4, DDO, DDR1, DEF6, DENND2B, DENND6B, DERL3, DGKQ, DHDH, DHH, DIXDC1, DLEC1, DLG4, DLGAP3, DLX2, DLX3, DLX5, DMD, DNAH9, DNAJA4, DNAJB6, DNAJC12, DNAJC2, DNAJC6, DNER, DNM3, DOCK1, DOCK10, DOCK9, DOK7, DPY19L2, DSC3, DSP, DTNB, DUSP26, DYRK1B, DYSF, EBF1, EDARADD, EDEM3, EDIL3, EEF1A2, EEFSEC, EFCAB12, EFHC1, EFNA1, EFNA4, EGR4, EIF2AK4, EIPR1, ELF3, ELFN1, ELFN2, ELOVL5, EMILIN2, EML4, EMP1, ENPP4, ENTPD1, ENTPD2, ENTPD3, EOGT, EPAS1, EPB41L4A, EPHX2, EPN3, EPS8L2, ERBB4, ERGIC1, ERICH5, ERICH6, ERRFI1, ESAM, ESPN, ESR1, ESRRG, ETNK2, ETS1, ETS2, ETV2, ETV5, ETV7, EVC2, EVPL, EXT1, F11R, F5, FABP5, FAM131C, FAM174B, FAM20A, FAM53B, FAM89A, FARP1, FBLN7, FBRSL1, FBXO44, FBXO6, FEZF1, FFAR4, FGF14, FGF20, FGF22, FGF8, FGFBP2, FGFR3, FGR, FHAD1, FHIT, FIGN, FKBP11, FKBP5, FLII, FLNC, FLRT2, FLRT3, FMOD, FNBP1, FNDC5, FNIP2, FOXA1, FOXP1, FOXQ1, FRK, FRMD5, FRS3, FSCN1, FTO, FUCA1, FUZ, FZD5, G0S2, GAB2, GABBR1, GADD45G, GALNT10, GALNT3, GALNT5, GALNT7, GAP43, GAREM1, GAS2L2, GASK1B, GATA2, GATA3, GBGT1, GBP4, GC, GCA, GCHFR, GCLC, GCNT3, GDF15, GGT1, GIPR, GJB3, GLB1L2, GLCCI1, GLI2, GLI3, GLIS1, GLIS3, GLMP, GLRA3, GLT1D1, GLUL, GMPR, GNA12, GNMT, GOLGA8A, GPAM, GPD2, GPR135, GPR137B, GPR37L1, GPR68, GPR85, GPRC5A, GPRIN3, GRAMD2A, GRB10, GRHL3, GRID1, GRID2, GRK4, GSAP, GSN, GSTO2, GTF2A1L, GTF2F2, GTF2H4, H1-0, H1-1, H1-3, H1-5, H2AJ, H4C13, HAO1, HAPLN2, HAPLN3, HAS2, HAS3, HBEGF, HCAR1, HCCS, HCN2, HCRTR1, HDAC4, HEATR4, HENMT1, HES7, HFE, HIC1, HID1, HIP1R, HIVEP3, HLA-A, HLA-DMA, HLA-DMB, HLA-DPB1, HLA-DQB1, HLCS, HMGA2, HNRNPLL, HOOK1, HOXA1, HOXA13, HOXA3, HOXA5, HOXA6, HOXA7, HOXB2, HOXB3, HOXB8, HOXC4, HOXC8, HOXD1, HOXD11, HOXD4, HOXD9, HS3ST1, HSD11B2, HSD17B10, HSPA2, HSPB1, HSPG2, HUNK, HYAL4, HYLS1, IAH1, IBTK, ICAM5, IFI30, IFIT1, IFNLR1, IFT27, IGF1R, IGF2BP2, IGFBP3, IGFBP4, IGFBP5, IGFBP7, IGSF22, IGSF9, IL17D, IL18, IL20RA, IL5RA, INPP5A, INTS6L, IRAK2, IRAK3, IRF6, ISL2, ISYNA1, ITGA2, ITGA9, ITGAE, ITGB3, ITGB4, ITGB8, ITM2B, ITPKA, ITPKC, JAKMIP3, JARID2, JCAD, KALRN, KANK3, KBTBD11, KCNC1, KCNH2, KCNJ2, KCNJ3, KCNJ5, KCNK5, KCNN3, KCNQ4, KCTD1, KDM2B, KIAA0040, KIAA0825, KIAA1217, KIAA1549, KIF13A, KIF6, KIF7, KLF16, KLHDC9, KLHL21, KLHL25, KLHL26, KLHL3, KLHL8, KLLN, KRAS, KRT17, KRT77, L3MBTL1, L3MBTL3, LAMA4, LAMP3, LARGE1, LBH, LDLRAD4, LENG9, LFNG, LGALS3, LGALS8, LGI3, LGR6, LHB, LHFPL2, LHX5, LHX9, LIMD1, LIMD2, LIPG, LIX1, LMNTD1, LMO3, LMOD1, LMX1B, LNX1, LONRF3, LOX, LPAR1, LPAR2, LPAR6, LRATD1, LRATD2, LRP1, LRP1B, LRP4, LRP5, LRRC1, LRRC34, LRRC4C, LRRC56, LRRC61, LRRC71, LRRC8D, LRRFIP1, LTBP4, LY6G5C, LYL1, LYNX1, LYPD1, LYPD5, LYPD6B, LYSMD2, MACROD2, MAF, MAFA, MAGEL2, MALL, MAMDC2, MANSC1, MAP1LC3A, MAP2K3, MAP3K1, MAP6, MAP6D1, MAPK13, MAPK8IP1, MAPRE3, MARCHF10, MARCKS, MARCKSL1, MARVELD2, MAST4, MATN2, MBP, MBTPS2, MCAM, MCF2L2, MCM6, MCMDC2, ME3, MECOM, MEGF11, MEGF6, MELTF, METTL27, MEX3B, MGRN1, MLLT11, MLPH, MLXIP, MMP13, MMP25, MNMIP1, MOGAT1, MON2, MORN1, MOV10, MPZL1, MPZL2, MR1, MRE11, MROH6, MRPS33, MSRA, MST1R, MT1E, MT1F, MTARC2, MTCL3, MTHFD2, MTMR8, MTNR1A, MTSS1, MX1, MYBPC3, MYCN, MYL10, MYL9, MYLIP, MYO1C, MYO1G, MYO7A, MYRF, MYSM1, NAAA, NAV1, NAV2, NCKAP5, NCKIPSD, NCOA2, NCR3LG1, NDFIP2, NDRG4, NEDD4L, NELFA, NFATC4, NFIA, NFIC, NHSL3, NIBAN2, NINL, NIPAL4, NMNAT3, NPAS2, NPFFR1, NPY1R, NR3C2, NR4A3, NR6A1, NRARP, NREP, NRG1, NRG2, NSD1, NTMT2, NTN1, NTN4, NTRK2, NUDT10, NUDT13, NUDT19, NUP210, NXN, NXPH1, NYAP1, OBSCN, OBSL1, OPN5, OR2T1, OR4K5, ORAI3, OSBP2, OSR1, OTULINL, P2RX6, P2RX7, P2RY2, P4HA2, PABPC4L, PACRG, PACS2, PADI2, PALLD, PALM2AKAP2, PAPLN, PAPPA, PARD3, PARP12, PARP15, PAX6, PCDH12, PCDH7, PCDHB10, PCDHB6, PCDHB7, PCDHGA1, PCDHGA4, PCOLCE, PCOLCE2, PCSK1, PCSK6, PCYT1B, PDE10A, PDE4D, PDE4DIP, PDGFC, PDGFRA, PDGFRL, PDLIM4, PER1, PERM1, PEX39, PFKFB3, PHF10, PHOSPHO1, PIK3IP1, PIK3R1, PIR, PITPNC1, PITX1, PITX3, PKNOX2, PLA1A, PLA2R1, PLAAT3, PLAC8, PLAGL1, PLCB1, PLCD1, PLEC, PLEKHA6, PLEKHA7, PLEKHB1, PLEKHG5, PLEKHH2, PLEKHO1, PLIN3, PLIN5, PLPP5, PLXDC2, PM20D2, PMEPA1, PNKD, PNLIPRP2, PNMT, PNPLA7, PODXL, POLG, POM121L2, POU3F1, PPFIA3, PPL, PPM1H, PPP1R36, PPP1R3E, PPP1R3G, PPP2R1B, PPP2R2C, PRDM1, PRDM6, PRELID3A, PRICKLE1, PRICKLE2, PRKN, PROC, PRR15, PRRX2, PRSS35, PRTFDC1, PRXL2A, PSD3, PSTPIP2, PTCH2, PTGS1, PTH1R, PTPN13, PTPN14, PTPRE, PYCARD, PYY, QNG1, RAB38, RAB3C, RAI1, RALYL, RANBP3L, RARA, RASD1, RASD2, RASGRP1, RASIP1, RASSF6, RBFOX1, RBM20, RBM24, RBPMS, RBPMS2, RCBTB2, RCCD1, RCN3, RDH10, RELL2, RETREG1, RFX2, RGL3, RGS12, RGS14, RGS2, RGS4, RHOB, RHOBTB3, RHOV, RHPN1, RIN1, RIPOR2, RND1, RNF144A, RNF150, RNF152, RNF213, ROBO2, RPL10A, RPL39L, RPP25, RPRM, RPRML, RPS6KA2, RREB1, RRM2, RSPH14, RSPO1, RTKN, RTL8B, RTN4RL2, RUNDC1, RUNDC3A, RUNX2, RWDD3, S1PR1, SAA1, SAMD10, SAMD13, SAMD14, SAXO1, SAYSD1, SBNO2, SCD, SCD5, SCG3, SCNN1A, SCP2, SCRT1, SCUBE3, SEC14L1, SEMA3E, SEMA6D, SEPTIN8, SERHL2, SETBP1, SFMBT2, SFRP4, SGK3, SGPP2, SH2B3, SH2D4A, SH3PXD2A, SHANK2, SHH, SHISA4, SHMT1, SHROOM3, SIDT1, SIK1, SIK3, SKAP2, SKIDA1, SLC16A14, SLC16A3, SLC17A2, SLC17A7, SLC17A9, SLC22A3, SLC26A1, SLC27A2, SLC27A3, SLC29A1, SLC35G2, SLC37A2, SLC38A4, SLC38A5, SLC43A1, SLC43A3, SLC44A2, SLC44A3, SLC4A8, SLC51B, SLC52A3, SLC8A3, SLC9A9, SLC9B2, SLC9D1, SLCO5A1, SLITRK3, SMARCA1, SMCO1, SMIM3, SMTN, SNAI1, SNCA, SNCAIP, SNED1, SNTB1, SNTG1, SNX18, SNX24, SNX31, SOD3, SORBS2, SORCS2, SOWAHB, SOWAHD, SOX5, SOX6, SPATA13, SPATA18, SPATA2L, SPATA6L, SPECC1, SPIDR, SPINT1, SPR, SPRED2, SPRY1, SPTBN1, SPTBN4, SPTSSB, SRGAP1, SSBP3, SSBP4, SSPN, SSTR2, ST3GAL1, STAC3, STARD8, STAT5A, STAU2, STK39, STMN1, STRA6, STUM, SUN3, SVEP1, SVIL, SYN3, SYNE1, SYNPO2, SYT12, SYT9, SYTL1, SYTL2, TACC1, TACC2, TACSTD2, TAGLN3, TAPBP, TAPBPL, TAS2R38, TAX1BP1, TBC1D1, TBL1X, TBX1, TCEA2, TCF7L2, TCN2, TDRP, TEAD1, TECPR2, TEDC1, TEF, TEKT3, TES, TESK2, TET1, TEX14, TFAP2A, TFAP2E, TFEB, TFF1, TFF2, TGFB2, THBS2, THRB, TIAM1, TIMP4, TJP1, TJP2, TKT, TLE3, TLL1, TLL2, TLR2, TM6SF1, TM7SF2, TMCC3, TMCO6, TMEFF2, TMEM108, TMEM132C, TMEM143, TMEM145, TMEM14A, TMEM217, TMEM25, TMEM273, TMEM37, TMEM54, TMEM59L, TMEM61, TMEM64, TMEM92, TMT1A, TNF, TNFAIP8, TNFRSF8, TNK1, TNK2, TNRC18, TNS2, TNXB, TOX2, TP53INP1, TP73, TPD52, TPM1, TPTE, TRAK1, TRANK1, TRERF1, TRIB2, TRIB3, TRIM2, TRIM36, TRIM47, TRIM72, TRIOBP, TSPAN11, TSPAN9, TTBK1, TTC22, TTC28, TTC29, TTC33, TTLL3, TTPA, TUBA8, TYMP, UBE2C, UBE2E1, UBTF, UCP1, UCP2, ULK2, ULK3, UNC5A, UNC5B, UNG, UPK1B, UPK3A, USH1C, USP2, USP43, UST, UTP18, VAMP8, VANGL2, VASH2, VASN, VAT1L, VAV2, VDAC3, VDR, VGLL4, VIP, VPS26C, VPS37B, VPS9D1, VSX1, VWA2, VWCE, VXN, WIPF1, WNT10A, WNT3, WNT3A, WNT6, WNT9A, WSCD1, WSCD2, WTIP, XKR4, XKR6, XKR8, YAP1, ZBBX, ZC2HC1C, ZC3H12D, ZC3H7A, ZC3HAV1L, ZC4H2, ZDHHC14, ZDHHC22, ZEB2, ZFP2, ZFYVE28, ZMIZ1, ZMYND8, ZNF415, ZNF420, ZNF423, ZNF43, ZNF432, ZNF461, ZNF467, ZNF474, ZNF491, ZNF492, ZNF500, ZNF503, ZNF512, ZNF513, ZNF517, ZNF559, ZNF568, ZNF575, ZNF594, ZNF600, ZNF611, ZNF675, ZNF683, ZNF69, ZNF701, ZNF709, ZNF713, ZNF763, ZNF765, ZNF783, ZNF785, ZNF786, ZNF804B, ZNF813, ZNF827, ZNF829, ZNF844, ZNF878, ZNRF1, ZSCAN31, ZSWIM2

Column: thnov08p4520.nxml--Pathways
Caption: Table **1**  Comparison of genes in cisplatin-resistant (T24R) and cisplatin-sensitive (T24S) cells. The genes are listed in two categories, DNA replication (pink) or arginine, proline, and polyamine metabolism (blue). The most downregulated (and hypermethylated) genes in cisplatin-resistant cells are those regulating arginine and proline metabolism, which include ASS1 and SAT1DNA replicationPOLD1POLE4POLERFC3RNASEH2CArginine and proline metabolismARG2ALDH2P4HA1ALDH7A1GLUD1GLSPYCR1ASS1ALDH18A1SAT1P4HA2NAGSCKB
Genes (18): ALDH18A1, ALDH2, ALDH7A1, ARG2, ASS1, CKB, GLS, GLUD1, NAGS, P4HA1, P4HA2, POLD1, POLE, POLE4, PYCR1, RFC3, RNASEH2C, SAT1

Column: thnov08p4520s3.xlsx-Table_S2-GENESYMBOL
Caption: Supplementary table 2  Click here for additional data file
Genes (315): A4GALT, ABHD8, ACADM, ACOT9, ACSL4, ADAR, ADARB1, ADGRA1, ADPRHL1, AK5, AKR1C4, AMOT, ANKRD11, APBA2, ARHGEF28, ARL16, ASAP1, ATF7IP, ATG10, ATL3, BATF3, BBS5, BCL6, BCOR, BEX2, BEX3, BRD2, BRD4, BRINP2, C1orf52, C2orf78, C6orf136, CACNA2D4, CAMK2G, CASP2, CBLN1, CCND2, CCNG2, CDC14A, CDH2, CEP135, CES4A, CFAP53, CFLAR, CHTOP, CLCN5, CLDN11, CLIC4, CLIP4, CMC4, CNR1, CPLX2, CR1L, CROT, CTC1, CXCL8, CXCR4, CYP1B1, DDX53, DGKI, DIAPH2, DIP2C, DLX1, DNAAF5, DNAJB6, DNMBP, DPY19L1, DPYSL3, DRAP1, DROSHA, DYNC1H1, EARS2, ECHDC2, EDN1, ENSA, ENTREP2, EPAS1, EPB41L4B, ETV5, FAM135A, FAM13C, FAM181B, FAM193A, FBXL13, FCHO1, FERMT3, FGFR2, FIGN, FLNB, FMN2, FMNL2, FSTL4, FZD8, GABRE, GABRG3, GADL1, GAK, GALNT9, GARRE1, GHITM, GLIPR1L1, GLIS3, GPSM3, GREM1, GRID2IP, GRIN2B, GRIP2, GYS1, H2AC25, HCLS1, HDAC4, HFM1, HGD, HHEX, HK1, HLTF, HLX, HMGB3, HNRNPM, HOXD10, HPSE2, HRK, HS6ST3, HSD11B1L, HSPA1L, IGF1R, IGF2BP1, IGF2R, IGFL2, IL6ST, INSR, IQCK, IRAK1BP1, KAZALD1, KBTBD7, KCNA4, KCNJ10, KCNMA1, KLF16, KLHDC4, KLHL33, KNDC1, LAMC1, LARS2, LHFPL2, LONRF3, LRATD1, LRP2, MACF1, MAML2, MAP1LC3B2, MARCHF4, MBD1, MBNL3, MCF2L, ME1, MELTF, MFF, MGA, MICAL2, MIS18BP1, MKRN3, MLXIPL, MOB3A, MORF4L2, MPRIP, MRPS30, MSX1, MTCL1, MYRIP, NCAM1, NCAPH2, NDRG1, NEDD4L, NEURL1, NFE2L2, NIBAN3, NPAS4, NRG1, NRXN1, NT5C2, OGT, ONECUT2, ORAI2, OSBP2, OXCT1, P2RY6, PAG1, PAK3, PALD1, PAOX, PDGFD, PDSS2, PDXK, PFKFB3, PGRMC1, PHF20, PHF21B, PHF3, PIK3CG, PLEKHA5, PNPLA7, POLE2, PPM1F, PPP1R35, PRKCZ, PRR16, PRR5, PTPRN, PTPRN2, QTMAN, RAD18, RAD51B, RAI14, RBFOX3, RBMS1, RBMS3, RECK, REV1, RGS7, RNF19A, RNF6, ROBO3, ROPN1B, RORB, RPL37, RPL9, RRN3, SAMD14, SAT1, SBF2, SCARF2, SCN8A, SDHAF3, SERGEF, SH3PXD2B, SIM2, SKI, SLC29A3, SLC40A1, SLC48A1, SMAD4, SMARCD2, SMYD3, SNAP47, SND1, SNX18, SNX8, SORCS2, SPANXA2, SPANXC, SPANXD, SPECC1, SPINK2, SSC5D, ST8SIA4, STARD3NL, STK26, SUMF1, SYNGAP1, SYNGR1, SYP, TAFA2, TBC1D14, TBC1D25, TCAIM, TCEAL8, TDRP, TERF1, TGFB1I1, TMC4, TMEM233, TMEM44, TMEM74, TMSB15B, TNPO2, TNXB, TP53INP2, TPCN1, TRAP1, TRMT2B, TSPAN6, TSPYL2, TSPYL4, TTC33, TTF2, TXNRD1, UBE2D2, UBE2O, UNC5A, UNC80, VIM, WDR13, WDR59, WHR1, WIZ, XRCC4, XRCC5, ZBTB45, ZBTB8B, ZFP91, ZIC2, ZMIZ1, ZNF138, ZNF251, ZNF256, ZNF3, ZNF30, ZNF385A, ZNF461, ZNF696, ZNF718, ZNF804A, ZNF844, ZSCAN25
